Paper: PMC7735660
Source: Rummagene, which extracts columns of genes from supplementary tables. Genes are given as human symbols even where the study used another organism, and not in the table's order.

Column: v1.xml-Table_1-Gene
Genes (33): IL17A, PRDX5, NLRP3, XAF1, OS9, CFAP107, BTNL2, CCR7, IL23R, BCL2, NLRP7, ANXA11, NOTCH4, MAGI1, CLEC10A, HLA-DRA, HLA-DRB1, TGFB1, LILRB4, NOD2, IL4, CCR2, ACE, PRDM1, TNF, SLC11A1, AADACL3, RAB23, CLIP1, PDCD1, TLR9, FUT9, ADAM33
